Paper: PMC11608249
Gene lists read by software from the paper's tables and supplementary files (Rummagene). Names were converted to human gene symbols, whatever the organism studied; row order is not kept.

Column: 41598_2024_80299_MOESM1_ESM.docx-1-protein
Genes (8): CD8A, PMS2, CD8B, TBX21, CD274, MSH6, CD80, CD4
